Paper: PMC3069107
Source: Rummagene, which extracts columns of genes from supplementary tables. Genes are given as human symbols even where the study used another organism, and not in the table's order.

Column: pgen.1001356.s005.doc-0-Table_2_Genes_overexpressed_and_hypomethylated_during_transformation_of_normal_esophageal_squamous_epithelium_to_Barett_s_esophagus_and_low_grade_dysplasia_2
Caption: carcinogenesis were significantly upregulated during stepwise progression to cancer (Figure 2 and Tables S1, **S2**)  Genes overexpressed and hypomethylated during transformation of normal esophageal squamous epithelium to Barett's esophagus and low grade dysplasia.(0.13 MB DOC)  Click here for additional data file
Genes (106): RIMBP2, EPS8L3, TSPAN3, ACY1, ODC1, IGF2BP2, PIEZO2, CXCL1, ERICH5, LEFTY1, NT5E, MSMB, PAFAH2, HPCAL1, MIA, RNF157, APOBEC1, TEK, SPINK4, ANXA13, LAMA4, CACNA1D, SLC39A14, MLN, PLEKHA6, TPM1, BCAS1, PIGR, PDE4D, VILL, ASPA, VOPP1, PCK1, CLDN18, ETNK1, SLC7A9, SULT1C2, PROC, TINAG, ASB13, ANPEP, RGR, SLC20A1, ARPC1B, MACIR, ADTRP, MOGAT2, LACTB2, MLPH, KIF25, DNALI1, NOSTRIN, SULT1A1, ACER2, PPP1R14D, TMPRSS3, LGALS4, GDA, AP2B1, ARHGAP24, KCTD14, CLDN15, CTSE, RNF103, CLIC6, DDC, NAPEPLD, TCEAL7, TMEM139, SLC9A2, UPK1B, IYD, HSD17B6, RNASE1, CA8, ASTN2, NR2C1, PRR15L, TSPAN8, BTBD3, FBP2, CLCA1, PF4, F3, REG1A, SEPHS2, SLC18A1, LAMC1, GOLT1A, ZNF620, NMUR2, TCIM, TFF3, CD300LF, FUT4, UNC5CL, CDH17, TFF2, ENPP6, GNA12, FTCD, PTX3, PODXL, PLAAT2, MYO1A, NR0B2

Column: pgen.1001356.s007.doc-0-Symbol
Caption: significantly upregulated during stepwise progression to cancer (Figure 2 and Tables S1, S2, S3, **S4**)  Genes significantly hypomethylated during transformation with methylation changes occurring outside of CpG islands.(0.09 MB DOC)  Click here for additional data file
Genes (77): TFF3, AP2B1, TINAG, APOBEC1, NR0B2, MLN, LEFTY1, PTX3, KIF25, NAPEPLD, TMEM139, RNASE1, LGALS4, MYO1A, NOSTRIN, MSMB, PIEZO2, PIGR, BCAS1, RIMBP2, DMBT1, CLDN15, TCEAL7, ARHGAP24, ENPP6, SLC20A1, REG1A, TCIM, UPK1B, IGF2BP2, ASTN2, ADTRP, SLC7A9, RGR, HPCAL1, FTCD, PROC, SPINK4, PCK1, PDE4D, ASB13, VOPP1, IYD, MOGAT2, ANXA13, BTBD3, FBP2, FUT4, EPS8L3, MIA, GOLT1A, CLCA1, CD300LF, SLC39A14, NT5E, TMPRSS3, KCTD14, DDC, TSPAN8, CTSE, PLEKHA6, ANPEP, SULT1C2, CDH17, PLAAT2, LAMA4, TFF2, PRR15L, NMUR2, SLC18A1, RNF103, HSD17B6, ASPA, UNC5CL, SULT1A1, PPP1R14D, CLDN18

Column: pgen.1001356.s004.doc-0-Table_1_Genes_overexpressed_and_amplified_during_transformation_of_normal_esophageal_squamous_epithelium_to_Barrett_s_esophagus_and_low_grade_dysplasia_2
Caption: in esophageal carcinogenesis were significantly upregulated during stepwise progression to cancer (Figure 2 and **Tables S1**)  Genes overexpressed and amplified during transformation of normal esophageal squamous epithelium to Barrett's esophagus and low grade dysplasia.(0.14 MB DOC)  Click here for additional data file
Genes (111): PEAK1, ETV5, CHKA, GLYCTK, BTG2, SPRY2, C4BPB, AKR1C3, PDZK1, CIDEC, LAMA3, TMEM53, FAM171A1, MITF, UGT2B28, C1RL, CTHRC1, SERPINA3, ID2, DNALI1, MTHFS, CTSE, MS4A12, MOGAT2, GPR158, KLHL23, VILL, TMC7, PLEKHH1, DMAP1, BAMBI, ITIH5, DMBT1, SLC37A4, TIE1, GNG11, HOXB7, COLEC12, RAVER2, PHLDB1, TUBAL3, MUC2, TNNC1, CD151, COL6A2, C1orf115, PNKD, GALNT4, MARCKSL1, SEPTIN11, UBXN10, BTN2A1, PCGF2, DEPP1, PLCH1, HNF1B, HSD17B14, ERFE, CERS2, ID3, PYCR1, LARP1B, CDC42EP2, PLA2G10, GSDMB, A4GNT, HTR1D, ANXA4, CCL14, CLMN, ANKS4B, TIMP3, AGMAT, RAG1, LRIG1, CRYGS, CFAP45, SULT1A2, CASP6, DNAJC16, SH3BP4, ACRBP, ARHGAP12, PTX3, BBS12, TNFRSF10D, GATA6, HOXB13, MAP3K13, PRR15L, ITM2C, HNF4A, F3, SSTR1, ARL14, RGR, ZNF549, NQO1, KRT7, CXCL3, NECTIN3, MARVELD3, AZGP1, ACY1, CHD1L, OGN, CD300LF, PIEZO2, MTMR11, TINAG, ITGA3
